Paper: PMC11742575
Gene lists read by software from the paper's tables and supplementary files (Rummagene). Names were converted to human gene symbols, whatever the organism studied; row order is not kept.

Column: BLOODA_ADV-2024-013723-mmc1.pdf-5-HIST1H1E
Genes (22): CD58, GNA13, PTPN1, CD36, ARID1A, PIM1, XPO1, B2M, TNFAIP3, CREBBP, ID3, EZH2, STAT6, CARD11, TNFRSF14, CCND3, SOCS1, CIITA, IGLL5, NFKBIE, ITPKB, BTG1

Column: BLOODA_ADV-2024-013723-mmc1.pdf-51-Unnamed_0
Genes (21): PIM1, H1-4, CD36, NFKBIE, CREBBP, IGLL5, XPO1, EZH2, CARD11, PTPN1, CD58, GNA13, CIITA, BTG1, ITPKB, TNFAIP3, SOCS1, STAT6, ARID1A, B2M, ID3

Column: BLOODA_ADV-2024-013723-mmc1.pdf-52-TNFRSF14
Genes (18): CDKN2A, IRF4, NOTCH2, MYC, MEF2B, TCF3, BCL2, FOXO1, NOTCH1, CDKN2B, EP300, CXCR4, PRDM1, CD70, SPEN, MYD88, TP53, PLCG2
